Paper: PMC6739105 (part 17 of 20)
Gene lists read by software from the paper's tables and supplementary files (Rummagene). Names were converted to human gene symbols, whatever the organism studied; row order is not kept.

Column: aau4139_Table_S1.xlsx-Sheet1-Unnamed_20
Caption: Table S1
Genes (853): ABCA2, ABL2, ABRACL, ABTB2, ACBD5, ADAM11, ADAMTS1, ADAP1, ADGRB2, ADGRL4, AEBP1, AEBP2, AGFG2, AGO1, AGPAT5, AHCTF1, AIP, AK5, AKAP10, AKIP1, AKT1, AKT3, ALCAM, ALDH2, ALDOA, ALKBH7, AMD1, ANAPC15, ANK3, ANKMY2, ANKRD12, ANKRD50, AP1S1, APC, APIP, AQP4, ARGLU1, ARHGAP35, ARHGEF2, ARID2, ARK2N, ARMC6, ARPP21, ASH1L, ATAD1, ATAD2B, ATF1, ATMIN, ATP5F1A, ATP5PB, ATP6V0E1, ATP6V1G1, ATP8B1, ATRNL1, AVIL, B3GAT1, B4GALT6, BACH2, BBX, BCAT2, BCL9, BECN1, BHLHE41, BIRC2, BLVRA, BMI1, BRCC3, BRINP1, BRINP3, BRPF1, BTBD2, BTG1, C1QL3, C1S, CAAP1, CABLES1, CACYBP, CADM4, CADPS2, CALY, CAMK2G, CAMK4, CAMKK2, CAMSAP1, CAMSAP2, CAMTA1, CAP2, CARTPT, CASP8AP2, CBFA2T2, CBL, CBLN2, CBX3, CBX5, CBX6, CCDC117, CCDC22, CCDC47, CCDC50, CCNA1, CCND3, CCNH, CCT4, CD2BP2, CDC37, CDC37L1, CDH5, CDK6, CDV3, CELF1, CELF4, CERS2, CERS4, CERT1, CFAP69, CFL2, CGNL1, CHCHD10, CHD4, CHD6, CHP1, CHST10, CHST3, CIART, CIC, CIRBP, CIZ1, CLDN10, CLEC14A, CLINT1, CLTB, CLTC, CLU, CLUH, CMAS, CMPK1, CNBP, CNKSR2, CNOT9, CNTNAP2, CNTRL, COBL, COG6, COPB1, COPS7A, COPZ1, CORO1C, CORO2B, COX18, COX6B1, COX7C, CPE, CPEB2, CPNE2, CRBN, CREB3L2, CREBL2, CRNKL1, CSRNP1, CSTF1, CSTF2T, CTDSP1, CTDSPL2, CTH, CTSF, CXCL14, CXCL8, CXXC5, CYP20A1, CYP4V2, DAD1, DBI, DCAF1, DCAF8, DCLK3, DCUN1D4, DDB1, DDX17, DDX19B, DDX24, DDX54, DDX6, DECR1, DENND11, DESI2, DGKE, DHTKD1, DHX30, DIP2A, DLC1, DMAC2L, DNAJB1, DNAJB4, DNAJB6, DNAJC16, DNAJC19, DNAJC24, DNAJC3, DNAJC5, DNALI1, DOC2A, DOCK5, DPY19L3, DR1, DTX4, DUSP10, DUSP26, DUSP3, DUSP5, DVL1, DYNC2LI1, DYRK1A, DYRK2, DYRK3, E2F3, ECHDC2, EDEM3, EDIL3, EEF1A1, EEF1E1, EGLN1, EGLN3, EGR4, EIF3A, EIF4A1, EIF4G1, ELMOD1, EMC6, EML2, EML5, EP300, EPC2, EPG5, EPHB6, EPHX1, ERG28, ESRRA, ETV5, EVI2A, EXOC4, FAIM2, FAM131B, FAM161B, FAM199X, FAM20C, FAM8A1, FAR1, FASN, FASTKD2, FBXO2, FBXO9, FGF2, FGFRL1, FH, FKBP8, FLII, FLRT3, FOXO1, FOXP1, FOXP4, FRMD5, FYCO1, G0S2, GABRB3, GALNT18, GBF1, GCA, GIMAP7, GINS1, GLI3, GLIS3, GLS, GLTP, GLUL, GMEB2, GNAQ, GNB1, GNS, GON4L, GPR63, GPR68, GPRASP2, GPRIN3, GRIN2C, GRPEL1, GSE1, GSPT1, GTF2H4, GTF3C4, GUCD1, GULP1, H1-0, H2AZ2, HACL2, HAVCR2, HAX1, HDGF, HDGFL3, HEATR6, HECA, HERC2, HERC6, HLF, HMGN4, HMOX2, HNMT, HNRNPA2B1, HNRNPD, HOOK1, HRH3, HS2ST1, HS6ST1, HSD17B1, HTATSF1, HTR3B, HYCC2, ICE2, ID2, IDE, IGF1R, IGSF11, IMPDH1, INO80D, IQSEC3, ISCA1, ITGB8, ITIH5, JAG2, KANSL3, KAT2A, KAT2B, KCNC3, KCND2, KCNE4, KCTD1, KDM5B, KDM6A, KHDC4, KHSRP, KLC1, KLF10, KLF12, KLF16, KLF9, KLHL7, KMT2A, KSR1, LAPTM5, LARS1, LDB2, LDHB, LEAP2, LEF1, LMNB1, LNX2, LONRF1, LRATD1, LRP3, LRRC59, LRRC75A, LRRFIP2, LSM11, LSM4, LSM5, LYST, LZTS2, MACROH2A1, MAEA, MAF1, MAGEF1, MAL, MAN2C1, MAOA, MAP3K10, MAP3K20, MAP3K4, MAPK14, MAPK4, MAPK8IP1, MARCHF9, MAS1, MAZ, MBD4, MCF2, MDM2, MDM4, ME3, MED13, MED13L, MED18, MED20, MED4, METRN, MICU3, MIER3, MIMS2, MLIP, MOB1B, MORF4L1, MPDZ, MPI, MRPS11, MRPS28, MRPS33, MSH6, MTFR1L, MTRF1L, MTRR, MUTYH, MYL12A, MYL6, MYO10, NAA50, NAB1, NASP, NAT14, NBN, NCBP1, NCOA5, NDST3, NDUFA8, NDUFC2, NDUFS7, NECAB1, NEFM, NELFCD, NETO1, NFASC, NFAT5, NGDN, NHLRC2, NIPA2, NKAP, NLN, NOCT, NOL9, NOTCH2, NOTCH4, NPC2, NPTX2, NR1H2, NR3C1, NR4A3, NRBP1, NREP, NSL1, NUCLEOLIN, NUDCD2, NUFIP2, NUP153, NUP98, NUS1, NVL, OARD1, OBSL1, OPRL1, ORC3, OSBP, PA2G4, PALLD, PANX1, PAPLN, PAPPA2, PCCB, PCDH17, PCDH8, PDZD8, PDZRN3, PEA15, PER1, PER2, PEX19, PEX5L, PHF3, PIEZO1, PIH1D1, PIK3R1, PIN1, PKIA, PLCG1, PLCH2, PLEKHG5, PLEKHM2, PLK2, PLPP1, PLPPR5, PMP2, PMPCA, PNKD, PNP, PODXL2, POFUT1, POMGNT1, POSTN, PPAT, PPM1L, PPP1R15B, PPP2R5D, PPP3CB, PRDM4, PREB, PRELID3B, PRICKLE1, PRKAA1, PRKCG, PRKCSH, PRKD3, PRMT5, PRMT6, PRMT8, PROSER1, PRPF19, PRPF6, PRPF8, PRPSAP1, PRRC2C, PSENEN, PSMA3, PSMD14, PSME2, PSMF1, PTER, PTH1R, PTOV1, PTP4A1, PTPA, PTPN13, PTPRA, PTPRG, PTPRO, PTRH2, PUM1, PUS7, QKI, RAB5C, RAB9A, RABGAP1L, RAD1, RAD23B, RAPGEF2, RARS1, RASD1, RASGRF2, RASGRP3, RASL12, RBM12, RBM12B, RBM33, RBM39, RBMS3, RELN, REPS1, REV1, RGS4, RHOB, RHOQ, RIC1, RIMS3, RIPOR2, RND2, RND3, RNF111, RNF133, RNF157, RNF34, RNF38, RNF41, ROBO2, ROM1, RPA2, RPH3A, RPL13A, RPL21, RPL22, RPL7L1, RPRD1A, RPS21, RSL24D1, RSRP1, RUNX1, RUNX2, RUSC1, RUVBL2, RYBP, SALL1, SAMD12, SAMD14, SAP130, SAP30L, SAT1, SCARB2, SCRN1, SCYL2, SDHB, SDK1, SEC11C, SEC23IP, SEMA4B, SENP5, SEPTIN7, SERF2, SERINC1, SERTAD1, SETD2, SETMAR, SEZ6L2, SF3B2, SF3B4, SGSM3, SH3D19, SH3RF3, SHH, SHISAL1, SHLD2, SHOC2, SIK1, SIK3, SIN3A, SIPA1L2, SLC16A3, SLC19A2, SLC22A3, SLC22A9, SLC24A1, SLC35F1, SLC35F5, SLC39A10, SLC41A1, SLC41A2, SLC6A17, SLC6A8, SMAD4, SMAD5, SMIM10L2A, SMPD3, SNX27, SOCS3, SORBS3, SORCS2, SOX13, SOX9, SP1, SP3, SP4, SPART, SPECC1L, SPG11, SPIRE1, SPOCK1, SPTBN2, SRPK2, SRSF4, SRSF6, SSB, ST6GALNAC5, STAG1, STAG2, STAM, STAT4, STMN1, SUFU, SUGP1, SULT4A1, SUSD6, SVIL, SYNCRIP, SYT12, SYT2, SYT4, SYTL5, TAF1, TAGLN3, TAOK1, TARDBP, TAX1BP1, TEAD1, TEF, TENM2, TENT4B, TET1, TFAP4, TFDP2, TGIF1, THOC2, THOC5, TIAM2, TLE3, TLE5, TLR2, TMBIM6, TMCO1, TMED5, TMED8, TMEM126A, TMEM160, TMEM170B, TMEM205, TMEM219, TMEM47, TMF1, TOB1, TOMM20, TP53INP1, TPP1, TPRN, TRA2B, TRAK2, TRIP10, TRIP11, TRIP12, TRPC4, TRPS1, TSC22D1, TSLIG2, TSN, TSNAX, TTBK1, TTC1, TTC33, TTI1, TTLL4, TTPAL, TXNDC5, TYRO3, UBE2H, UBE3A, UBE4A, UBR4, UCHL5, UGT8, UHMK1, UNC119, URGCP, UROD, USP1, USP15, USP20, USP37, USP38, USP42, USP43, USPL1, UTP15, UTP20, UTP6, VAV3, VPS13B, VPS25, VPS53, VTI1A, WASF1, WASHC5, WDR33, WDR45B, WDR77, WDR89, WFS1, WNT10B, WSB2, XPO5, XRCC6, XRN1, YAP1, YPEL4, YTHDC1, ZBTB21, ZBTB46, ZC3H12B, ZC3H14, ZCCHC14, ZCCHC17, ZCRB1, ZFP37, ZFP69B, ZGPAT, ZKSCAN1, ZKSCAN5, ZMAT2, ZMIZ1, ZMIZ2, ZMYM2, ZNF12, ZNF138, ZNF175, ZNF189, ZNF197, ZNF211, ZNF24, ZNF253, ZNF254, ZNF256, ZNF26, ZNF280D, ZNF287, ZNF292, ZNF30, ZNF304, ZNF32, ZNF347, ZNF35, ZNF365, ZNF382, ZNF398, ZNF430, ZNF439, ZNF442, ZNF445, ZNF451, ZNF460, ZNF462, ZNF471, ZNF473, ZNF483, ZNF484, ZNF536, ZNF540, ZNF547, ZNF548, ZNF555, ZNF565, ZNF566, ZNF570, ZNF573, ZNF583, ZNF585A, ZNF594, ZNF596, ZNF607, ZNF614, ZNF615, ZNF624, ZNF644, ZNF700, ZNF704, ZNF721, ZNF738, ZNF740, ZNF761, ZNF766, ZNF770, ZNF776, ZNF780A, ZNF791, ZNF81, ZNF827, ZNF829, ZNF84, ZNF91, ZNF92, ZNFX1, ZSCAN20, ZSCAN30, ZXDA

Column: aau4139_Table_S1.xlsx-Sheet1-Unnamed_22
Caption: Table S1
Genes (821): AASDH, ABCA5, ABCD2, ABCG2, ABHD17A, ABHD3, ABLIM1, ABRACL, ACBD5, ACOT13, ACTR10, ACTR1A, ADAP1, ADRM1, ADTRP, AFF2, AGAP3, AHSA1, AIFM3, AIP, AKAP6, ALAD, ALDH6A1, ANAPC1, ANKLE2, ANO3, ANXA11, ANXA7, AP2A2, AP5S1, APCDD1, APOO, ARF1, ARFGAP2, ARHGAP21, ARHGEF18, ARK2C, ARL6IP5, ARPP19, ASAP1, ASF1A, ATF2, ATF3, ATF7IP2, ATMIN, ATP10A, ATP10B, ATP1B1, ATP2B2, ATXN2, ATXN7L3, B3GAT1, B4GALT6, BAG3, BAP1, BCAS2, BCL11A, BCL7B, BCL9, BFAR, BICD1, BICRAL, BIRC6, BIVM, BLTP3B, BMI1, BMP3, BROX, BRWD3, BTAF1, BTG2, BTN2A2, CACNA1A, CACNG2, CALM1, CALM3, CALML4, CALY, CAP1, CARF, CARHSP1, CASK, CASP3, CASP8AP2, CCDC117, CCDC181, CCDC186, CCDC47, CCKBR, CCNT1, CCNY, CCT5, CD63, CDC37, CDC73, CDH8, CDO1, CEBPB, CELF3, CELSR2, CEMIP2, CENPE, CENPT, CEP70, CEP78, CERS1, CES4A, CFDP1, CGRRF1, CHD5, CHTF18, CLIP2, CMAS, CNGA3, CNOT1, CNPPD1, CNTRL, COA7, COBL, COMMD7, COPA, COPB1, COX7B, CPEB3, CREB1, CREBZF, CRELD2, CREM, CRH, CRISPLD1, CRTC1, CRY2, CSE1L, CSNK1A1, CSRP1, CTSB, CUBN, CUEDC2, CUL2, CUL5, CWF19L2, DAB2IP, DCAF16, DCAF5, DCPH1, DCUN1D5, DDA1, DDX25, DDX6, DEF8, DEK, DENND4C, DESI2, DMAP1, DNAJB2, DNAJC8, DOCK5, DOCK6, DOCK7, DOK4, DPYSL2, DUSP10, DUSP7, DYRK1A, EAPP, EFNB2, EGR1, EIF1, EIF2B1, EIF2S2, EIF3F, EIF4EBP2, EIF5A2, ELF2, ELOVL4, ELOVL6, EMC4, EMCN, ENKD1, ENOX1, ENPEP, EP400, EPB41, EPB41L5, EPC1, EPHA2, ERC2, ERGIC3, ERH, ESCO1, ETNK1, EXOC6B, EXT1, F3, FAM107A, FAM120B, FAM13A, FAM171A2, FAM20B, FAM53C, FAM81A, FAM8A1, FANCB, FAU, FBL, FBXL16, FBXL7, FBXW4, FCHO1, FER, FGFR1OP2, FGFRL1, FHL5, FKBP5, FKBP8, FMNL3, FOXP1, FZD1, G3BP1, GABARAP, GALNT9, GAP43, GAREM2, GART, GATAD2B, GDI1, GIT1, GLOD4, GLRA3, GMEB2, GMFB, GNS, GOLIM4, GPALPP1, GPHN, GPR75, GRB14, GRIK1, GRIN1, GRIN3A, GSE1, GTF2H1, GTF3C4, GUK1, H1-2, H2BC18, H4C3, HAPLN2, HEATR3, HECTD2, HHEX, HIF3A, HIP1, HIPK3, HLF, HMGN1, HMGXB3, HNRNPA2B1, HNRNPD, HNRNPM, HNRNPR, HOMER1, HSD3B7, HSDL2, HSPA4, HSPA4L, HSPH1, HTR2C, HUNK, IER2, IFI27L1, IFNAR1, IFT57, IGSF11, IL17RD, ILF3, INTS3, IPO13, IPPK, IQSEC2, IRS1, ITGA7, ITPK1, JAKMIP2, JAZF1, KANSL3, KAT5, KAT6A, KAT7, KATNBL1, KBTBD8, KCMF1, KCNH1, KCNH7, KCNJ10, KCTD1, KCTD16, KCTD20, KDM3B, KDM4C, KHDRBS1, KIF3B, KIF5A, KLC1, KLF4, KLHDC2, KLHDC8B, KLHL2, KLHL26, KLHL36, KLHL7, KMT2A, KMT2D, KPNA5, KPNB1, KRI1, KRT222, LAMTOR1, LARP1B, LATS1, LATS2, LDB2, LENG1, LEPROT, LIN7A, LLGL1, LLPH, LMBRD2, LMO7, LONP2, LONRF1, LPGAT1, LRP4, LRRC39, LRRC47, LRRC4B, LRRC8A, LRTM2, LSM14A, LYNX1, LYST, MACIR, MAD2L2, MAGT1, MAN1C1, MAP2K6, MAP3K7, MAP7, MAPK8, MCF2, MCM3AP, MCPH1, MDC1, MDGA2, MEA1, MED13, MED8, MEGF9, METTL26, MFN2, MGAT1, MGAT3, MICU3, MIOS, MKRN1, MLIP, MMADHC, MMS19, MN1, MRO, MRPL49, MRPS16, MSI2, MSN, MSRB2, MTCH1, MTF2, MTMR3, MTMR6, MTRES1, MTSS1, MTUS1, MYL6B, NAA16, NAB1, NACC1, NADK2, NARS1, NAT10, NAT9, NCBP1, NCOA2, NCOR1, NCS1, NDUFS7, NDUFS8, NECTIN1, NEDD8, NEK9, NEURL1, NFATC2, NFIC, NFKBIZ, NHERF1, NHS, NIPAL2, NIPBL, NKAP, NLK, NLRP1, NOP53, NOPCHAP1, NOVA2, NPEPPS, NRBP2, NRSN2, NRXN2, NTAN1, NTRK3, NUCB1, NUDT9, NUP43, NUS1, ODC1, OLFM3, OPA3, ORAI2, OSBP, PA2G4, PABIR2, PACSIN1, PAK5, PAN2, PARD6B, PARP8, PCCA, PCDH17, PCDH8, PDE10A, PDE2A, PDZD2, PER2, PEX26, PGRMC2, PHACTR1, PHACTR3, PHAF1, PHC3, PHF1, PHF12, PHF3, PIN1, PIP4P2, PLAGL2, PLCB1, PLCL1, PLEKHM3, PLXDC2, PLXNB1, PNPLA7, POFUT1, POLA1, POLG, POP4, POU3F3, POU6F2, PPARA, PPARGC1A, PPARGC1B, PPIP5K2, PPP1CC, PPP1R15B, PPP1R16B, PPP1R3C, PPP1R9B, PPP3CA, PPP4R2, PRDM10, PRELID3A, PRELID3B, PREPL, PRICKLE2, PRKACB, PRMT8, PROX1, PRPF6, PRPS1, PRTG, PSIP1, PSMC1, PSMD1, PSMD11, PSMD3, PSMF1, PTBP3, PTPRA, PTPRJ, PTPRT, PURB, PXYLP1, PYGB, PYGO2, PYURF, RAB11FIP3, RAB14, RAB32, RAB3C, RACGAP1, RACK1, RAD17, RAD54L2, RAP2A, RAPGEF2, RAPH1, RBM18, RBM47, RBMX2, RC3H1, RCOR2, RDX, REPS1, RESF1, RFK, RFX4, RGMB, RGS5, RHBDD1, RHOA, RNF215, RNPC3, RO60, ROCK2, ROM1, RORB, RPA1, RPA2, RPL17, RPL22, RPL27, RPL35, RPS24, RPUSD2, RSPO3, RTN3, RUBCN, SAMHD1, SAMTOR, SASH1, SCAF1, SCAND3, SCLT1, SCN2A, SCP2, SCRN1, SDHB, SEC11A, SEC16A, SECISBP2L, SEMA4F, SENP5, SENP6, SEPTIN7, SERBP1, SERINC1, SERP1, SERTAD1, SETD5, SGIP1, SGK3, SGPP1, SH2D1B, SHANK3, SHC3, SHFL, SHISAL1, SHLD2, SHOC1, SHOC2, SIGLEC8, SIPA1L2, SLBP, SLC12A6, SLC1A1, SLC2A8, SLC30A5, SLC30A6, SLC35F5, SLC39A1, SLC39A12, SLC41A3, SLC44A5, SLC5A3, SLC60A2, SLU7, SMAD4, SMAD5, SMAP2, SMARCA4, SMARCA5, SMARCC2, SMG1, SMURF2, SNRPA, SNRPD3, SNX15, SNX25, SNX3, SOS1, SOSTDC1, SOWAHA, SOX11, SOX5, SP1, SPATA2L, SPATA31G1, SPCS1, SPPL3, SPTY2D1, SRPK2, SRRM2, SRSF2, SRSF3, SSB, SSH2, SSTR2, STAT1, STK16, STK24, STRBP, STX10, SUCLG2, SUCO, SUPT6H, SYNGR3, SYVN1, TANK, TASOR, TAX1BP1, TBC1D15, TBC1D20, TBCA, TCEAL3, TCF20, TDRD1, TENM4, TENT4B, TFCP2, TFDP2, TGOLN2, THAP11, THAP9, THBD, TIAM1, TLCD3B, TM7SF2, TMEM127, TMEM14C, TMEM245, TMEM263, TMF1, TMOD3, TMPO, TNIK, TNRC6B, TOB1, TOGARAM1, TOMM22, TP53BP2, TPD52L1, TPPP, TRANK1, TRAP1, TRAPPC13, TRIM23, TRIM41, TRIM67, TRIM9, TRMT13, TSC22D1, TSHZ3, TSPAN13, TSPAN31, TTC3, TTI1, TUBGCP3, TULP4, TXNL1, UBA3, UBE2D2, UBE2L6, UBE3A, UBN1, UBN2, UBR4, UBTF, UCHL5, UCK1, UGCG, UHMK1, ULK3, UNC119B, URB2, USF3, USP11, USP12, USP25, USP3, USP30, USP34, USP38, USP46, USP5, USP9X, USPL1, UTP3, VCP, VIRMA, VPS13C, VPS26A, VPS4A, VPS4B, VSIR, VSTM2L, WASL, WDR11, WDR20, WDR35, WDR43, WDR82, WLS, WSB1, XPNPEP3, XPO6, XTBD1, YKT6, YWHAB, ZBTB20, ZBTB39, ZBTB41, ZBTB47, ZC3H13, ZC3H4, ZER1, ZFAND3, ZFP14, ZFP36L1, ZFYVE9, ZIC1, ZMYM2, ZNF10, ZNF132, ZNF140, ZNF141, ZNF160, ZNF17, ZNF180, ZNF182, ZNF234, ZNF235, ZNF24, ZNF256, ZNF260, ZNF283, ZNF331, ZNF347, ZNF354A, ZNF366, ZNF384, ZNF385A, ZNF398, ZNF415, ZNF417, ZNF420, ZNF428, ZNF433, ZNF439, ZNF44, ZNF441, ZNF45, ZNF460, ZNF461, ZNF473, ZNF480, ZNF483, ZNF493, ZNF502, ZNF516, ZNF529, ZNF546, ZNF555, ZNF557, ZNF565, ZNF576, ZNF585A, ZNF596, ZNF607, ZNF611, ZNF614, ZNF616, ZNF644, ZNF665, ZNF688, ZNF692, ZNF700, ZNF704, ZNF708, ZNF721, ZNF766, ZNF776, ZNF780A, ZNF780B, ZNF791, ZNF835, ZNF841, ZNF850, ZNF879, ZNRF2, ZPR1, ZSCAN12, ZSWIM6, ZUP1

Column: aau4139_Table_S1.xlsx-Sheet1-Unnamed_24
Caption: Table S1
Genes (778): AARS2, ABCA1, ABCG2, ABI1, ABI2, ABL2, ABTB1, ACADM, ACOT11, ACSL3, ACSS2, ACVR1, ADAMTSL2, ADAR, ADCY9, ADD3, ADNP2, AEBP2, AFG3L2, AFTPH, AGTPBP1, AIDA, AIFM3, AKAP10, ALCAM, ALDOA, ALDOC, ALKBH4, AMBRA1, AMT, ANKRD11, ANKRD17, ANKRD6, ANKRD9, ANKS1B, ANO4, ANXA1, AP3B1, APC2, APEH, APH1B, APLP2, APOE, ARHGAP26, ARHGAP35, ARHGEF11, ARHGEF6, ARHGEF9, ARID5B, ARK2C, ARL5A, ARL5B, ARLN, ARPP19, ASXL2, ASXL3, ATG4B, ATMIN, ATP1B2, ATP5PB, ATP6V1B2, ATRN, BACH1, BBC3, BCAR3, BCL11A, BCL7A, BCOR, BDP1, BHLHE41, BMP4, BPTF, BRAF, BRMS1, BRPF1, BRSK2, BSDC1, BTBD10, C15orf61, C19orf12, C19orf47, C1orf198, C2CD2L, C3orf38, C5orf24, CA10, CABP7, CACNA1B, CALB2, CAMSAP1, CAND1, CAP1, CAPNS1, CAPRIN2, CARM1, CARTPT, CASP3, CBL, CBLB, CC2D1B, CCDC117, CCDC18, CCDC6, CCDC85C, CCDC88A, CCND1, CCNL1, CCNL2, CCNY, CCNYL1, CCR1, CCSER1, CCSER2, CD164, CDC42EP3, CDH18, CDK16, CDK5RAP3, CDKN1B, CDKN2AIP, CEBPG, CECR2, CEP192, CHD5, CHM, CHRM1, CIRSR, CKMT2, CLEC14A, CLIP2, CLMP, CLOCK, CLTB, CLU, CMIP, CMTR2, CNNM2, CNOT1, CNOT12, CNOT6, CNOT6L, COA4, COMMD9, COP1, COPA, COPE, CPLX1, CPNE2, CPT1A, CRBN, CRNKL1, CRTAP, CRY2, CSNK1D, CSNK1G1, CSNK1G2, CSTF1, CTCF, CTDSPL2, CXCL12, CYB5B, DBN1, DCAF1, DCAF16, DCAF6, DCAF8, DCLK2, DCTD, DDX17, DDX54, DDX6, DEF8, DENND2A, DENND6A, DGKE, DHX36, DIO2, DISC1, DISP2, DKK1, DLG2, DLGAP2, DNAJB1, DNAJC16, DNMT1, DNPH1, DOCK4, DOCK7, DPY19L1, DPY19L3, DSEL, DSTYK, DTX4, DUSP10, DUSP2, DUSP6, DYNC1I1, DYRK2, E2F6, ECI1, EDEM3, EI24, EIF2B2, EIF2S2, EIF2S3, EIF4A3, EIF4E3, ELK1, ELOVL6, EMC4, EMC6, EME2, ENAH, ENSA, EPC1, ERF, ERRFI1, ESRRG, EXOC6B, EXOC8, F11R, F3, FAM161B, FBXL13, FBXL5, FBXO11, FBXO2, FBXO45, FEM1C, FGD2, FIP1L1, FIS1, FKBP3, FLOT1, FLYWCH2, FNBP4, FNDC9, FOS, FOXK1, FOXO4, FOXP2, FRMPD3, FSD1, FURIN, G3BP1, GAB1, GABBR2, GABPA, GAREM2, GATAD1, GATD3, GEM, GET3, GFAP, GIMAP6, GJA1, GLCCI1, GLRA3, GMNN, GOLGA4, GOLM1, GOSR1, GPHN, GPM6A, GPR63, GRIN2C, GRM1, GRPEL2, GSK3A, GTF3C4, GUCD1, GXYLT1, H3-3B, H4C16, HADH, HDAC5, HDIP1, HDLBP, HELLS, HEPACAM, HERPUD2, HHIP, HIF3A, HIPK3, HMGCR, HNRNPR, HOMER1, IER5, IFI6, IFIT3, IGF1R, IK, IL6ST, IMMT, ING1, INO80D, INSIG1, INTS6, IPO8, IQSEC3, JAKMIP2, JAM3, JAZF1, JPH3, JUN, KAT7, KATNBL1, KCND3, KCNIP2, KCNIP3, KCNK1, KCNMA1, KCNS1, KCNT1, KDELR1, KDM5B, KDM6A, KIAA1143, KLF10, KLF12, KLF5, KLHDC10, KLHDC3, KLHL2, KLHL21, KLHL5, LENG8, LIN7C, LINGO2, LMTK2, LNX2, LRIF1, LRRC42, LRRC4B, LRRTM2, LSM4, LSM7, LTAP1, MAF1, MAL2, MAP1B, MAP3K2, MAP6, MAP7, MAP7D2, MAPK14, MAPK8IP3, MCCC2, MCM3, MCTS1, MCU, MDM2, MED18, MEF2D, MEGF11, MEST, MGAT5B, MIER3, MIGA2, MIMS2, MLLT11, MORF4L2, MREG, MRPL4, MRPL9, MSH6, MTCH2, MTCL2, MTERF2, MTIF3, MTMR12, MTSS2, MTUS2, MYADM, MYH7, N4BP1, NAPG, NBEA, NCBP1, NCOR2, NDUFAF3, NDUFB10, NDUFB9, NEURL1, NFIB, NGB, NICOL1, NIPBL, NLRP1, NME3, NOL10, NONO, NPAS2, NPC2, NPEPPS, NPTN, NR2C2, NR3C1, NR4A2, NRBF2, NRBP1, NRXN1, NSD3, NUDT22, NUP153, NUP205, NUP214, NXPE3, ODC1, OLFM2, OLFM3, ORAI2, ORC3, OTULINL, P4HB, PAAF1, PALS2, PCDH15, PCNT, PCNX4, PDK1, PDP1, PDP2, PDZD2, PDZRN3, PEAK1, PEX11B, PEX13, PEX2, PHF13, PHKG1, PIK3AP1, PIK3C2B, PIK3R1, PIN1, PIP5K1C, PITPNM1, PKD2L1, PLK2, PLXNA1, PMPCB, PNPLA7, POGK, POLDIP3, POLR1C, POP7, PPA2, PPIL3, PPP3CA, PPP4R1, PPP6R1, PPT1, PRCC, PRDM2, PRDX5, PRPF3, PRPF8, PRRC2C, PSMA6, PSMC6, PSMD14, PSMD9, PTGES3, PTPRG, PTS, PWWP2A, PXYLP1, PYGO1, QSOX1, QTRT1, RAB11FIP2, RAB11FIP4, RAB2B, RAB5C, RALGDS, RAP1GDS1, RARS1, RASA1, RB1, RBM22, RBM48, RC3H1, RDH10, REPS2, RESF1, REV1, RGL1, RGS2, RGS4, RGS7BP, RHOB, RLBP1, RMND5A, RNF112, RNF146, RNF2, RNF5, RO60, ROBO2, ROCK2, RPL10, RPL36, RPL5, RPL7A, RPL7L1, RPRD1A, RPRD2, RPS21, RPS24, RPS6KB1, RRP36, RSL24D1, RSPRY1, RYR2, SACS, SALL1, SANBR, SAP18, SCAP, SCLT1, SCN1A, SDC2, SEC24B, SECISBP2L, SEL1L, SEMA4F, SENP6, SERP2, SETD1B, SETD5, SETX, SF3A3, SGIP1, SGK3, SH3BP2, SH3D19, SHC3, SHD, SHOC2, SIGLEC10, SLAIN1, SLC16A7, SLC16A9, SLC25A12, SLC35B1, SLC35B2, SLC35D1, SLC35F3, SLC35F5, SLC38A2, SLC60A1, SLC8A2, SLX9, SMAD5, SMAD6, SMC3, SMG8, SMU1, SNAI3, SNRNP27, SNRNP70, SNX27, SOD3, SORT1, SOS1, SOX5, SP3, SPATS2, SPEF1, SPHKAP, SPOCK1, SPRY4, SPTBN4, SREK1IP1, SRGN, SRP72, SSR3, ST3GAL4, ST6GALNAC6, STAG1, STAM, STAT4, STAU1, STK35, STS, SUB1, SUGP1, SULT4A1, SUMO2, SYF2, SYMPK, SYN2, SYT11, SYT2, TADA3, TAOK1, TBC1D13, TBC1D14, TBC1D15, TBC1D24, TBC1D9B, TBCC, TBR1, TCAF1, TCF25, TCP11L1, TDP2, TENT4B, TEX261, TGFBR2, TGFBRAP1, TGOLN2, THAP10, THAP11, THAP12, THSD4, TIMELESS, TIMMDC1, TJP1, TLCD4, TMEM106C, TMEM129, TMEM132B, TMEM144, TMEM160, TMEM165, TMEM178A, TMEM205, TMEM9, TMOD3, TMPO, TMTC3, TMX3, TOPORS, TRA2A, TRAF6, TRERF1, TRIM13, TRIM32, TRIM54, TRPC4AP, TRRAP, TSLIG3C, TSPYL4, TSPYL5, TTC9B, TTI1, TUBGCP4, TUBGCP6, TYSND1, UBE2B, UBE2D2, UBE2I, UBE2QL1, UBE3D, UBL3, UBN2, UBXN1, UMPS, UNC5D, UQCRFS1, URGCP, USF1, USP25, USP37, USP38, USP8, USPL1, UST, UTP15, VASN, VCAM1, VEZF1, VGLL3, VIRMA, VPS53, WASF1, WASF3, WDR12, WDR19, WDR33, WDR74, WDR82, WIPF2, WSB1, XPA, XRN1, YARS1, YWHAZ, ZBED6, ZBTB1, ZBTB21, ZBTB34, ZBTB46, ZC3HAV1, ZDBF2, ZDHHC17, ZDHHC4, ZDHHC5, ZFAND5, ZFC3H1, ZFP37, ZHX2, ZMIZ1, ZMYM4, ZNF107, ZNF138, ZNF141, ZNF148, ZNF175, ZNF182, ZNF184, ZNF205, ZNF221, ZNF233, ZNF234, ZNF236, ZNF248, ZNF256, ZNF280D, ZNF287, ZNF292, ZNF304, ZNF329, ZNF33A, ZNF347, ZNF350, ZNF358, ZNF384, ZNF41, ZNF420, ZNF426, ZNF431, ZNF433, ZNF436, ZNF441, ZNF45, ZNF461, ZNF484, ZNF518A, ZNF527, ZNF529, ZNF540, ZNF546, ZNF557, ZNF568, ZNF571, ZNF583, ZNF585A, ZNF594, ZNF596, ZNF613, ZNF614, ZNF616, ZNF623, ZNF627, ZNF641, ZNF644, ZNF665, ZNF667, ZNF692, ZNF710, ZNF721, ZNF776, ZNF791, ZNF793, ZNF829, ZNF836, ZNF84, ZNF841, ZNF845, ZNF91, ZNFX1, ZSCAN18, ZSCAN20, ZSCAN25, ZSCAN26, ZSWIM6

Column: aau4139_Table_S1.xlsx-Sheet1-Unnamed_26
Caption: Table S1
Genes (740): AAMP, ABHD18, ABR, ABRACL, ABTB2, ACADM, ACLY, ACSL6, ACTR2, ACVR2A, ADAM9, ADAR, AGFG2, AGT, AHCYL1, AIFM3, ALMS1, AMD1, AMPD2, ANKRD29, ANP32E, ANXA7, AP2M1, APIP, APPL2, ARFIP2, ARGLU1, ARHGAP29, ARHGAP35, ARHGEF3, ARID5B, ARK2N, ARL10, ARL6IP1, ARMC8, ARMCX5, ARRDC3, ART3, ASAP2, ATF1, ATF4, ATIC, ATOH8, ATP5F1A, ATP6AP1, ATP6V1C1, BAG5, BAZ2B, BCAR3, BCAS2, BEX1, BEX5, BHLHE41, BRSK1, BTN2A2, C10orf88, C10orf90, C19orf25, C1orf216, C2CD2, C2orf42, C2orf69, C6orf62, CABP1, CACNA1A, CACNA1D, CADM3, CALHM1, CALM1, CAMSAP2, CAND1, CAND2, CAP1, CARTPT, CASK, CBX1, CBX5, CCDC117, CCDC178, CCDC47, CCN1, CCND1, CCNL1, CD63, CDC73, CDH18, CDKN1B, CELF5, CEP120, CEP20, CEP97, CERS6, CFAP69, CHD4, CHN1, CHST10, CHSY1, CITED2, CLCN3, CLDN12, CLK3, CMPK2, CMTR2, CNOT1, CNOT6L, COA7, COL24A1, COLEC12, COPB1, COPS4, COPS5, COPZ1, COX7A2L, CPD, CPLANE1, CPNE5, CRB2, CREB1, CREBRF, CRK, CRY2, CSRNP1, CSRNP3, CTCF, CTDSP1, CTDSPL2, CTNNB1, CTR9, CTSF, CUL4B, CX3CR1, CXXC5, CYB5R2, CYGB, CYYR1, DAAM2, DAB2IP, DCAF6, DCUN1D4, DDB1, DDX19A, DDX28, DENND2A, DESI2, DHX9, DIAPH1, DIRAS2, DMAC1, DMXL2, DNAH14, DNAJB14, DNAJB2, DOC2A, DOCK5, DOK4, DPH3, DPP4, DSTYK, DTX3, DUSP16, DUSP19, DUSP2, DUSP6, DVL1, DYNLT3, DYRK2, EBF1, ECPAS, EEF1A1, EEF1A2, EIF1, EIF2B4, EIF2S1, EIF2S3, EIF3F, EIF3G, EIF4EBP2, ELK1, EML2, ENPP2, EPC1, EPC2, EPHA7, EPM2A, EPM2AIP1, ERCC5, ETNK1, ETNK2, ETV3, EXOC6, EXOSC10, EXTL1, EYA3, FADS3, FAF1, FAM110B, FAM168B, FAM181A, FAM32A, FARSA, FASTKD2, FBXO11, FCGR1A, FCHO2, FES, FGD4, FGF14, FGF2, FGFR1OP2, FKBP15, FLRT1, FMNL3, FNDC3A, FNDC4, FNDC5, FOS, FOXO1, FRZB, FUBP1, GABARAPL1, GABRG3, GADD45G, GAN, GAREM2, GARNL3, GARS1, GATAD2B, GIPC1, GLI3, GLMN, GLUL, GMPR2, GNAS, GNG12, GNG3, GOLGB1, GON4L, GPANK1, GPAT4, GPCPD1, GPD2, GPHRA, GRIK2, GRM4, GRSF1, GTF2A1, GUK1, H2BC21, HDDC2, HDGFL3, HECA, HEG1, HIF3A, HIGD1A, HIPK1, HIVEP1, HMGB2, HMGN2, HMGN3, HNRNPA1, HNRNPA2B1, HNRNPA3, HNRNPAB, HNRNPH1, HNRNPR, HNRNPU, HNRNPUL1, HTR1F, HYOU1, ICE1, IFT20, IGF1R, IGSF21, IGSF3, IKZF1, IL1RAP, ILF2, INKA2, INTS3, IPO13, IREB2, ISCA1, ITFG2, ITPR1, IVNS1ABP, JAZF1, JMJD7-PLA2G4B, JMY, JPT1, JTB, JUNB, KANSL2, KBTBD8, KCNF1, KCNT1, KCTD2, KDELR3, KHDRBS1, KIAA0513, KIAA1217, KIAA1549L, KIAA1958, KIF3A, KIRREL3, KLC2, KLF3, KLHL5, KMT2A, LACTB2, LAPTM4B, LARP1, LARP4B, LARS1, LATS2, LBHD1, LENG8, LRIG2, LRP3, LRRC59, LRRC8D, MACROH2A1, MAGI2, MANF, MANSC1, MAP3K7, MAP9, MAT2A, MATCAP2, MBNL2, MCF2L, MCL1, MDM2, MED18, MEGF10, METTL14, MEX3C, MFSD8, MGAT5, MGP, MIA3, MICU3, MIDEAS, MIER3, MLIP, MMADHC, MOAP1, MOB1A, MOB3B, MORC3, MPDU1, MRPL12, MRPL16, MRPS16, MSL1, MTCL1, MTHFD1L, MTSS2, MVB12B, MXI1, MYL12B, N4BP3, NARS1, NASP, NAT9, NCOA5, NCOA7, NCOR2, NCS1, NDP, NDUFB11, NDUFB3, NECAB1, NEK6, NEK7, NFKBID, NFS1, NIPAL4, NIPBL, NOMO1, NONO, NOSIP, NOTCH2, NOVA1, NPAT, NPDC1, NPTN, NR1D2, NRAS, NSD1, NSD3, NSG1, NTAQ1, NWD2, OGFOD1, OLFM3, OLFML2B, OPCML, OXR1, P4HA1, PARP8, PBRM1, PCDH17, PCLO, PCSK1, PDCD6IP, PDE4DIP, PDHA1, PELI2, PER1, PFKFB3, PGRMC2, PHF21A, PHF24, PHF3, PHIP, PIP4P2, PITPNM1, PJA1, PLEKHA3, PLXNB1, PNMA6F, PNPLA8, POGK, POLG, POLR2I, POP4, POU6F1, POU6F2, PPARD, PPFIA2, PPP1R3D, PPP1R7, PPP2R1A, PPP2R5E, PPP4R2, PPP6C, PPT1, PRCP, PRDM2, PRDX1, PRKACB, PRNP, PROX1, PRP4K, PRPF19, PRR14L, PRRC2C, PSD3, PSMB2, PSMB8, PSMC1, PSMC2, PTCD3, PTGES3, PTPN11, PTPRE, PTPRF, PTPRO, QKI, RAB11FIP5, RAB15, RAB29, RAB2A, RABEP2, RAD1, RAD50, RAF1, RAI1, RALGDS, RAN, RANBP2, RAPGEF1, RAPGEF2, RASGEF1A, RASGEF1C, RBBP5, RBM39, RBPJ, RBSN, RC3H1, RCOR3, RELN, REPS1, RESF1, RGL1, RGS4, RHEB, RIDA, RILP, RIMKLB, RIMS2, RMI1, RNF11, RNF112, RNF38, ROBO2, RPA1, RPF1, RPL14, RPL19, RPL4, RPS19BP1, RRP36, RTL1, RTN3, RYBP, SAFB, SAFB2, SAR1B, SASH1, SCARA3, SCN1B, SCN2B, SCYL1, SDC2, SEC13, SEC24A, SEC24D, SENP2, SEPTIN4, SEPTIN5, SEPTIN7, SERBP1, SERP1, SETBP1, SFPQ, SGCE, SGPP1, SH3GL2, SHROOM2, SIK2, SIN3A, SIN3B, SIPA1L1, SKI, SLC1A4, SLC25A25, SLC25A4, SLC25A42, SLC25A6, SLC26A4, SLC27A3, SLC2A11, SLC31A2, SLC35A5, SLC35F6, SLC38A7, SLC39A6, SLC6A1, SLC8A3, SMAD3, SMAD5, SMARCA5, SMOC1, SMUG1, SNRNP27, SNX27, SOD3, SOS2, SPARCL1, SPOCK1, SRD5A1, SRF, SRPRB, SRSF4, SSR2, SSTR1, ST3GAL3, ST6GAL2, ST6GALNAC6, STAG1, STAT2, STAU1, STEAP2, STOX2, STRN, STX1A, STXBP1, SURF6, SVEP1, SYNCRIP, SYNGR3, TAFA5, TAGLN3, TANC2, TASOR2, TBC1D15, TBC1D20, TBC1D31, TBL1XR1, TBL2, TCEAL4, TCEAL8, TEF, TERF1, TERF2, TEX2, TGFBRAP1, TGOLN2, THAP11, THAP2, TJP2, TLR2, TMEM127, TMEM132B, TMEM167A, TMEM170B, TMEM178B, TMEM233, TMEM248, TMEM267, TMEM9, TMOD3, TMTC1, TNFSF10, TNRC18, TNS2, TOB1, TOMM20, TOR1AIP1, TPM3, TPT1, TRAP1, TRIM2, TRIM24, TRIM25, TRIM27, TRIM68, TRMT5, TRUB2, TSNAX, TTBK1, TTC4, TUFT1, TWSG1, U2SURP, UACA, UAP1L1, UBE2F, UBE2M, UBE2N, UBE2R2, UBE3A, UBR3, UBR5, UCK2, UEVLD, UFM1, UHMK1, UNC13B, UQCRB, UROD, USP1, USP16, USP22, USP38, USP45, USP54, USP7, VAX1, VIRMA, VOPP1, VPS26B, VPS51, VSIR, VTI1A, WASHC3, WDCP, WDPCP, WTAP, YAP1, ZBTB41, ZBTB44, ZBTB5, ZBTB7A, ZBTB7B, ZC3HAV1, ZCCHC17, ZDHHC17, ZFP3, ZFP30, ZFP37, ZHX3, ZMYM2, ZMYM4, ZNF121, ZNF138, ZNF189, ZNF197, ZNF221, ZNF225, ZNF256, ZNF26, ZNF273, ZNF280D, ZNF281, ZNF30, ZNF304, ZNF33A, ZNF350, ZNF382, ZNF420, ZNF429, ZNF430, ZNF431, ZNF460, ZNF471, ZNF473, ZNF485, ZNF503, ZNF507, ZNF544, ZNF561, ZNF562, ZNF565, ZNF570, ZNF576, ZNF583, ZNF584, ZNF585B, ZNF592, ZNF614, ZNF627, ZNF660, ZNF669, ZNF721, ZNF749, ZNF768, ZNF778, ZNF791, ZNF792, ZNF793, ZNF827, ZNF829, ZNF841, ZNF844, ZNF91, ZRANB2, ZSCAN26, ZSWIM3
